Gene lists read by software from the paper's tables and supplementary files (Rummagene). Names were converted to human gene symbols, whatever the organism studied; row order is not kept.

Genes (816): AAAS, ABCB7, ABCD3, ABCE1, ABCF2, ACACA, ACLY, ACSL3, ACTL6A, AFG3L2, AGK, AGPS, AHNAK, AIMP1, AIMP2, AKAP12, AKAP8L, ALDH18A1, ALDOA, ALYREF, ANAPC1, ANAPC7, AP2B1, AP3D1, ARHGEF1, ARL6IP5, ARMC6, ASCC3, ATAD3A, ATAD3B, ATP1A1, ATP2A2, ATP5F1A, ATP5F1B, ATP5F1C, ATP5F1D, ATP5MF, ATP5MG, ATP5PB, ATP5PD, ATP6V1A, ATP6V1H, ATXN2L, BAG2, BANF1, BCAP31, BCAS2, BCLAF1, BCOR, BIRC6, BOLA2, BOP1, BRIX1, BYSL, BZW2, CAD, CAND1, CANX, CAPRIN1, CAPZA1, CBS, CCAR1, CCAR2, CCDC124, CCDC50, CCNT1, CCT2, CCT3, CCT4, CCT5, CCT6A, CCT7, CCT8, CDC5L, CDK1, CDKN2A, CEP170, CEP55, CFL1, CHCHD3, CHD1, CHD4, CHERP, CIAO1, CIAO2B, CIP2A, CISD1, CKAP4, CKAP5, CLASP1, CLPB, CLPTM1, CLPTM1L, CLPX, CLTB, CLTC, CNOT1, CNOT10, CNOT2, CNOT3, CNOT9, COLGALT1, COMMD8, COPA, COPB1, COPB2, COPE, COPG1, COPG2, COPS2, COPS4, COPS8, COQ8A, COX17, COXFA4, CPSF6, CRKL, CSE1L, CSNK1A1, CSTB, CTNND1, CTPS1, CUL2, CUL4A, CYB5R3, DAP3, DARS1, DCAF7, DDB1, DDOST, DDX1, DDX17, DDX20, DDX21, DDX28, DDX39B, DDX41, DDX42, DDX5, DDX50, DEGS1, DHX15, DHX30, DHX9, DIAPH1, DICER1, DIDO1, DKC1, DNAAF5, DNAJA1, DNAJA2, DNAJA3, DNAJB11, DNAJB6, DNAJC10, DNAJC7, DNM2, DNMT1, DOCK7, DSP, DYNC1H1, DYNC1LI1, EBNA1BP2, EBP, ECPAS, EDC3, EDC4, EEF1B2, EEF1G, EEF2, EFTUD2, EHD4, EIF2B2, EIF2B4, EIF3A, EIF3B, EIF3D, EIF3E, EIF3F, EIF3G, EIF3H, EIF3I, EIF3L, EIF3M, EIF4A3, EIF4B, EIF4E, EIF4G1, EIF4G2, ELOC, ELP1, EMC1, EMD, ENO1, EPPK1, EPRS1, ERCC2, ESYT1, ESYT2, EXOC2, EXOC4, EXOC5, EXOC6B, EXOC7, FAF2, FAM120A, FANCD2, FANCI, FARSA, FASN, FASTKD2, FASTKD4, FAU, FBL, FBXO3, FEN1, FHL2, FHL3, FLNA, FLNB, FN3KRP, FUS, FXR1, G3BP1, G3BP2, GAK, GAPDH, GAPVD1, GART, GATAD2A, GATAD2B, GBF1, GCN1, GEMIN2, GEMIN4, GEMIN5, GIGYF2, GLUL, GMPS, GNB1, GNL2, GNL3, GPS1, GSPT2, GTF2I, GTF3C1, GTF3C2, GTF3C4, GTF3C5, GTPBP10, GTPBP4, H1-2, H2BC26, H3C15, H4C1, HACD3, HACL2, HADHA, HAUS3, HAX1, HCCS, HCFC1, HDAC1, HDAC10, HDAC2, HDAC6, HDLBP, HEATR1, HELLS, HERC1, HERC2, HLTF, HM13, HNRNPA0, HNRNPA2B1, HNRNPA3, HNRNPAB, HNRNPC, HNRNPD, HNRNPDL, HNRNPF, HNRNPH1, HNRNPH2, HNRNPH3, HNRNPK, HNRNPL, HNRNPM, HNRNPR, HNRNPU, HNRNPUL1, HSD17B12, HSP90AA1, HSP90AB1, HSPA5, HSPA8, HSPA9, HSPBP1, HSPD1, HUWE1, IARS1, IARS2, IGF2BP1, ILF2, ILF3, ILK, IMMT, IMPDH1, IMPDH2, IPO11, IPO4, IPO5, IPO7, IPO8, IQGAP1, IQGAP3, IQSEC1, JAGN1, KARS1, KDM3B, KEAP1, KHDRBS1, KHSRP, KIF5B, KLC1, KLC2, KPNA2, KPNB1, KTN1, LANCL1, LARP1, LARP4, LARS1, LBR, LDHA, LDHB, LETM1, LMNA, LMNB1, LONP1, LPCAT1, LRPPRC, LRRC40, LRRC59, LRRC8C, LRWD1, LTN1, LTV1, LUC7L2, LUC7L3, LYAR, MACROH2A1, MAD2L1, MAGED2, MARCKS, MARK2, MATR3, MAZ, MB21D2, MBD3, MCM2, MCM3, MCM4, MCM5, MCM6, MCM7, MCMBP, MDN1, METTL13, MIF, MMS19, MON2, MRPL37, MRPS17, MRPS18B, MRPS22, MRPS26, MRPS27, MRPS34, MRPS35, MRPS9, MRTO4, MSH6, MTA2, MTHFD1, MTHFD1L, MTOR, MTPAP, MTR, MTREX, MTX1, MYBBP1A, MYCBP2, MYH10, MYH9, MYL6, MYO1B, MYO6, NAMPT, NCAPD2, NCAPD3, NCAPG, NCAPG2, NCAPH, NCDN, NCLN, NDUFA13, NDUFA8, NDUFA9, NDUFAF4, NDUFB10, NDUFS1, NDUFS2, NDUFS3, NDUFS6, NEFL, NEFM, NEK9, NELFB, NF1, NFXL1, NIPSNAP1, NIPSNAP2, NOB1, NOC2L, NOC4L, NOLC1, NONO, NOP56, NOP58, NPEPPS, NPM1, NSF, NSUN2, NUCLEOLIN, NUDT21, NUFIP2, NUP107, NUP133, NUP153, NUP155, NUP160, NUP188, NUP205, NUP62, NUP85, NUP93, NUP98, NUSAP1, NVL, OGT, OPA1, OSBPL9, OTUD4, OTUD5, PABPC4, PARD3, PARP1, PCBP1, PCBP2, PCMT1, PDS5A, PEG10, PFKL, PFKP, PFN1, PGAM5, PHB1, PHB2, PHF5A, PHF6, PHGDH, PHKG2, PIK3R4, PISD, PKM, PKN2, PLEC, PLOD1, PLRG1, POLD1, POLDIP2, POLE, POLR1A, POLR1C, POLR1D, POLR2B, POLR2H, POLR3A, POM121C, POP1, PPA1, PPIA, PPP1R12A, PPP2R1A, PPP6R3, PRDX1, PRDX4, PREB, PRIM2, PRKAA1, PRKDC, PRMT2IP, PRPF19, PRPF4, PRPF40A, PRPF6, PRPF8, PRRC2A, PRRC2B, PRRC2C, PSMA5, PSMB1, PSMC1, PSMC2, PSMC3, PSMC4, PSMC5, PSMC6, PSMD1, PSMD10, PSMD11, PSMD12, PSMD13, PSMD14, PSMD2, PSMD3, PSMD6, PSMD7, PSME3, PTCD3, PUM1, PWP1, PYGL, RAB3GAP1, RAB3GAP2, RACGAP1, RACK1, RAE1, RAN, RANBP2, RANGAP1, RARS1, RAVER1, RBBP4, RBBP7, RBM14, RBM25, RBM39, RCC2, RFC1, RFC2, RFC3, RFC4, RFC5, RHOA, RICTOR, RIOK1, RNF2, RO60, RPAP1, RPL10, RPL10A, RPL11, RPL12, RPL13, RPL13A, RPL14, RPL15, RPL17, RPL18, RPL18A, RPL19, RPL21, RPL22, RPL23, RPL23A, RPL24, RPL26, RPL27, RPL27A, RPL28, RPL29, RPL3, RPL30, RPL31, RPL32, RPL34, RPL35, RPL36, RPL36AL, RPL37A, RPL4, RPL5, RPL6, RPL7, RPL7A, RPL7L1, RPL8, RPL9, RPLP1, RPLP2, RPN1, RPN2, RPS10, RPS11, RPS13, RPS14, RPS15, RPS15A, RPS16, RPS17, RPS18, RPS19, RPS2, RPS20, RPS23, RPS24, RPS25, RPS27, RPS28, RPS3, RPS3A, RPS4X, RPS5, RPS6, RPS6KA3, RPS7, RPS8, RPS9, RRP12, RRP1B, RSL1D1, RTCB, RTRAF, RUVBL1, RUVBL2, SACS, SAP18, SAR1A, SAV1, SBF1, SCAF8, SCRIB, SDF2, SDHA, SEC11A, SEC13, SEC16A, SEC31A, SEC61A1, SEC61B, SEC63, SERBP1, SF1, SF3B1, SF3B2, SF3B3, SF3B4, SF3B5, SFPQ, SFXN1, SHMT2, SIGMAR1, SKIC2, SKIC8, SKP1, SLC16A1, SLC25A11, SLC25A13, SLC25A3, SLC25A4, SLC25A5, SLC25A6, SLC3A2, SLFN11, SLIRP, SLK, SMARCA4, SMARCA5, SMARCC1, SMARCD2, SMC1A, SMC2, SMC3, SMC4, SNRNP200, SNRNP70, SNRPA1, SNRPD2, SNRPD3, SNW1, SNX9, SPRYD3, SPTAN1, SPTBN1, SPTLC1, SRP54, SRP68, SRP72, SRRM1, SRRM2, SRRT, SRSF1, SRSF3, SRSF7, SRSF9, SSR4, SSRP1, SSX2IP, STOML2, STT3A, SUN2, SURF4, SYMPK, TAF15, TAF6L, TBC1D4, TBL1XR1, TCEAL1, TCOF1, TCP1, TECR, TELO2, THRAP3, TIMM50, TJP1, TM9SF3, TMED10, TMEM109, TMEM43, TMPO, TMX1, TNPO1, TNPO3, TNRC6A, TOP1, TOPBP1, TP53, TRAFD1, TRIM28, TRIP12, TRIP13, TRMT10C, TRMT2A, TSLIG3A, TSLIG3B, TSR1, TTF2, TTK, TUBA1C, TUBA4A, TUBB, TUBB2B, TUBB4B, TUBB6, TUBB8, TUBGCP2, TUBGCP3, TUBGCP4, TUFM, TXN, U2AF2, U2SURP, UBA1, UBAP2L, UBE2O, UBE3C, UBR4, UBR5, UBTF, UCK2, UMPS, UQCRC1, UROD, USP11, USP15, USP19, USP24, USP54, USP7, USP9X, UTP20, UTRN, VAPA, VCP, VDAC1, VDAC2, VIM, VPS18, VPS29, VPS33A, WDR12, WDR77, WRNIP1, XAB2, XPO1, XPO4, XPO5, XPO7, XPOT, XRCC5, XRCC6, YBX1, YBX3, YTHDF2, YWHAE, YWHAG, YWHAZ, ZC3HAV1, ZC3HAV1L, ZMYM2, ZNF598, ZNF81, ZNRD2, ZUP1, ZW10
Column: mmc1.xlsx-usp11_interactome_lf-Gene_names; mmc1.xlsx-usp11_interactome_lf-Gene_names_1
Caption: Table S1

Paper: PMC8546420
